Paper: PMC9066898
Source: Rummagene, which extracts columns of genes from supplementary tables. Genes are given as human symbols even where the study used another organism, and not in the table's order.

Column: 12884_2022_Article_4716.nxml--Hub_gene
Caption: (Fig. 2A) and was found to consist of 16 lncRNA nodes, 17 miRNA nodes, 18**4**  Hub genes and key module nodes in the PPI networkAnnotationMYCVEGFAEP300FN1ACTBFOSPTGS2CREB1CDKN1A
Genes (10): SCD, FOS, THBS1, MYC, PTGS2, CREB1, VEGFA, ACTB, EP300, FN1

Column: 12884_2022_Article_4716.nxml--Unnamed_2
Caption: (Fig. 2A) and was found to consist of 16 lncRNA nodes, 17 miRNA nodes, 18**4**  Hub genes and key module nodes in the PPI networkAnnotationMYCVEGFAEP300FN1ACTBFOSPTGS2CREB1CDKN1A
Genes (9): FOS, PTGS2, MYC, EP300, FN1, CREB1, CDKN1A, ACTB, VEGFA

Column: 12884_2022_4716_MOESM2_ESM.docx-0-Symbol; 12884_2022_4716_MOESM2_ESM.docx-0-HGNC_ID
Caption: above, we identified 56 DELs, 38 DEMis, and 540 DEMs. Of these, 33 lncRNAs, **2**  Additional file 2: Table S2. List of all differentially expressed mRNAs (DEMs)
Genes (528): ZEB1, MEF2C, ABCG4, EID1, ITSN1, PPIE, RAB11A, EIF4E, TSPAN14, HECW2, PVR, PRL, UPK1B, FSTL3, ATP5MK, CLIC3, IRF9, SLC2A12, LYPD5, OXCT1, ADD3, KIR2DL3, FN1, DNAH17, HAPLN1, SLPI, ITPR2, TLE6, HTATSF1, FABP5, SH3BP5, ABCC3, SGSM1, MSMO1, KDM2A, HSPA1A, GZMA, HCAR1, TM4SF18, SMARCA2, IL1R2, ATP6V0E1, CFD, SERPINB3, AHNAK2, HMGCS1, PSCA, RABL2A, MAP3K7CL, ATP2B4, INSR, ITGB5, HLA-DPA1, COL17A1, EFNB2, RPS11, RHEB, GKN1, PAWR, UPF3A, EPHA5, PAK3, SEC23B, GLS, AZIN1, SEC22B, ENAH, ZEB2, HLA-DQA1, SPRR2G, RP2, TPTE, GZMK, EMD, KTN1, NPY2R, OVCH2, SLC2A5, ATP5PO, DUSP3, CA4, CD300LG, F11, DDX3Y, DEFA1, AOX1, SYNJ2, RPL38, ITGB3, EIF5A, AREG, LAMA3, CAPN3, C3, CADM1, MMP12, TWF1, SCGB2A1, SFRP1, REG3A, CCN2, NRF1, RNASE1, DHRS2, MUC20, CLU, PTN, TSKS, KRT6B, C1S, SLC23A1, MMP9, TCF7L2, SLC16A3, DEFA3, EPYC, PTGS2, UBE2D1, NR1D2, MOCOS, EGR1, ACTG2, RPS10, ZFP36L1, QSOX1, HADHA, DNAJB9, ANK1, FRZB, HNRNPR, RTN4, CD14, CDC14A, SRSF6, NPAS2, SRSF3, KLF5, ID4, OR10C1, AQP3, MEFV, IGFBP2, MCAM, MYH10, AGPAT2, SCARA5, TMCC2, TNMD, ADGRE2, AMFR, CCK, KCNJ16, CXCR1, GBP1, FABP4, TUBGCP3, GATA3, LEP, TTLL5, SLITRK6, GPIHBP1, OAF, AHSP, IGFBP6, DEFB1, SRGN, HOXA5, TTPA, ABCG1, RPL27A, GNGT1, FLT1, TMPRSS2, SEMA5A, MXRA5, PRDM1, SIK1, FLI1, LEPR, IFI30, IL1B, DDX18, MMRN1, ARHGAP6, FCGBP, HES4, PRNP, PRUNE2, PAPPA2, EIF1AY, NKG7, ATP2B1, TRIM5, MT1G, MLPH, SERPINA5, CNN3, PMAIP1, OR12D3, RORB, GABRB1, ABHD3, CDC42BPB, COL8A1, ACTB, KIF26B, YWHAE, AMIGO1, SLC23A2, DHX9, CPXM2, BBOX1, NNAT, HLA-DRB3, PCDH20, SMAD5, RGL2, AFF2, PGRMC2, THSD7B, SYT8, TAS2R16, GFRA1, SORBS1, RPS4Y1, GNLY, HBM, SQLE, DMXL1, TENT5C, IGF2, MCOLN3, RBBP6, EMP1, MGST1, CXCL14, CMTM1, PTX3, CYP51A1, STC1, HPSE, TAGLN2, ELOVL4, SIX6, TM4SF1, TAGLN, KRT6A, LDHB, DDX17, BGN, EIF1AX, COX7B2, CXCR2, TCF4, GPER1, RPL37A, SLC3A1, SLC28A1, HLA-G, LAMB1, LPL, FOLR3, TANK, GABRB3, METTL27, ATP5MC2, CYP1B1, ISLR, SLC4A1, IFIT1B, TFF3, CDC27, EPDR1, ALDH1A3, SSB, MMP1, CDKN1A, ALAS2, ACTN1, NLGN4X, ARHGAP42, SLC7A8, CLTB, PARPBP, SIRAL2, PIK3CD, FBLN1, FBN2, CETP, HLA-B, FCN3, NDP, HMGB2, DNAJC3, OMD, PCTP, IL15, EPB42, NID1, LPAR6, SIX2, MEOX2, PKP1, PNCK, CLCA2, PCSK6, KRT15, TMEM74B, SPESP1, CCNI, SLC22A3, RNFT2, IGFBP5, SPOCK1, SCD, MYC, FAM120A, FOS, THBS1, HSPA13, KISS1R, CXCL1, BOK, JCHAIN, ADAM28, SHISAL1, TGFB1I1, SMARCA4, SPAST, TFRC, BMP4, PIK3CA, RORA, CYBB, CLDN12, TTF2, GABRA3, GLRA1, IFNG, GSPT1, SEC14L1, CRYM, CD99, EGFR, PGRMC1, JAG1, DKK1, TRIM52, TIMP3, HMGCR, SHANK2, CGB5, GGT1, VEGFA, CAMP, EPB41L3, CAPZA2, TMPRSS3, CST6, CTSZ, ACCS, LEPROTL1, RABGGTB, CYP4B1, CRIP1, RASGRP1, ALDH1A2, CA12, CEACAM4, NAP1L1, FXYD6, MAP1LC3C, GPNMB, ZFX, CHURC1, ALDOC, VNN2, ZFP2, ANGPT2, RPS26, PAPLN, H2BC9, PCDHGB2, HES1, MX1, TNFRSF8, NRIP1, CEMIP, SEC24D, LYN, TMC4, CALD1, CYP1A1, MOXD1, EDN1, OR1E2, SULF2, ANKRD37, GHR, CRH, CALM1, SDS, HADH, FST, CTSS, TAS2R30, SLC6A14, CDH11, CENPB, HSPB6, ADCY7, RAB3B, CREB1, ARNT2, LAMP1, F2R, RASGRP3, BHLHE40, HOXA13, H2BC8, TERF1, LHB, JRK, ACSL4, CNR1, IBTK, UST, FCGR3B, IGFBP1, ITIH2, COL1A1, DAG1, EP300, RBM39, AADAC, PAEP, ACTA2, LYVE1, CILP, CD36, IL2RB, S100A8, WT1, ABCF1, MYL9, THBD, NF1, ZNF596, POMZP3, BMP5, MRPL19, ANXA3, COL4A3, CDC42EP4, CCL28, GLRB, ISY1-RAB43, CCN1, ANO3, HRH1, ACSL3, RBP1, TMEM79, VCL, B3GNT4, EMILIN2, SIGLEC6, KPNA2, CPE, STXBP3, SLCO4A1, HSD11B1, SOHLH2, DCLRE1C, PRKAR1A, SCGN, MMP14, GRID1, SERPINA3, SNX1, NLRP10, BAZ1A, S100A4, IGF1, MYBPC1, SLC16A4, ACKR1, RPL27, NUDT4, DACH1, THRA, DARS1, ABCA12, CTSK, MSLN, NTRK2, NCOA1, C1QBP, EIF3A, CHKB, CPM, NR4A2, MIF, PLA2G2A, IL33R, SNCAIP, FKBP1A, ACSL1, PCDHGA2, ISG15, ESRRG, CD2, TMEM45A, EGLN3, H2AC18, IPO7, PLAU, CALR, ALPP, OR7D2, FGF1, FCN1, PLA2G5, GALNT11, PAPSS2, TMEM100, PEX1, KIR2DL4
